Gene lists read by software from the paper's tables and supplementary files (Rummagene). Names were converted to human gene symbols, whatever the organism studied; row order is not kept.

Genes (2122): AACS, AAMDC, AASDH, ABCB10, ABCB6, ABCC1, ABCC4, ABCG2, ABHD10, ABHD14B, ABHD17B, ABHD18, ABHD4, ABL1, ABLIM1, ABRACL, ACACA, ACADS, ACAT1, ACBD7, ACLY, ACOT8, ACOX1, ACP6, ACTA2, ACTN3, ACTR3B, ACTRT3, ACYP1, ADAM28, ADAT2, ADAT3, ADCK5, ADCY2, ADCY5, ADGRL1, ADGRV1, ADHFE1, ADISSP, ADM, ADRM1, AFAP1L1, AFG2A, AFG3L2, AGMAT, AGO1, AGPAT5, AGT, AHCYL2, AIG1, AK4, AK7, AKAP1, AKAP12, AKR1C2, AKTIP, ALDH4A1, ALDH5A1, ALDOC, ALG12, ALG13, ALKBH6, ALKBH8, ALMS1, ALYREF, AMFR, AMMECR1L, AMN1, ANAPC1, ANAPC15, ANGPT1, ANGPT2, ANGPTL4, ANKRD13C, ANKRD13D, ANKRD18B, ANKRD35, ANKRD39, ANKRD54, ANKRD6, ANKS6, ANO6, ANO9, ANTKMT, ANTXR2, ANXA6, AOPEP, AP1B1, AP1S1, AP1S2, AP1S3, AP3D1, AP4B1, AP4S1, APBA3, APBB1, APC, APOA2, APOBEC3B, APOBEC3F, APOC1, APOL2, APOOL, AQP3, ARAP2, ARAP3, AREL1, ARFGEF2, ARHGAP19, ARHGAP26, ARHGAP4, ARHGEF26, ARHGEF3, ARHGEF7, ARHGEF9, ARID3A, ARID5A, ARL4A, ARL4C, ARL6, ARL8A, ARMC10, ARNT2, ARRB2, ARRDC4, ARSB, ART5, ASPH, ASPSCR1, ASRGL1, ASS1, ASTN2, ATAD3A, ATCAY, ATF3, ATF7IP2, ATG16L1, ATL1, ATL3, ATOSB, ATP11C, ATP13A3, ATP1B2, ATP23, ATP2B1, ATP2C2, ATP5F1D, ATP5MC1, ATP5ME, ATP5MF, ATP6V0A2, ATP6V1A, ATPAF1, ATR, ATRIP, ATXN1, ATXN7L1, ATXN7L3, AVEN, AVPI1, AXIN2, AXL, B2M, B3GALT2, B3GALT6, B3GNT5, B4GALT2, B4GALT6, BACE2, BAG1, BAHCC1, BAHD1, BAIAP2, BASP1, BAX, BBOF1, BCAR1, BCAR3, BCAS4, BCHE, BCL2L1, BCL2L11, BCL7B, BCL7C, BCL9, BCLAF3, BCOR, BCR, BEND3, BEX2, BHLHE40, BHMT, BID, BLOC1S1, BLOC1S4, BLVRB, BMERB1, BMP5, BMPR1A, BNIP3, BOLA3, BOP1, BPNT1, BRD1, BRF2, BRI3, BRI3BP, BRINP1, BTBD6, BTBD8, BTN3A1, BTN3A2, C11orf98, C12orf76, C17orf100, C19orf25, C19orf53, C1QTNF4, C1orf21, C1orf50, C20orf96, C21orf58, C2CD2, C3orf52, C6orf132, C6orf141, C8orf82, C8orf88, C9orf85, CA11, CA3, CACNA1H, CACNB3, CACNG8, CACYBP, CAD, CADM1, CADPS2, CALB1, CALD1, CAMK1, CAMK1D, CAMLG, CAMSAP3, CAPN13, CAPN2, CAPRIN2, CARD10, CARMIL1, CARS2, CASP10, CAV1, CAV2, CAVIN4, CBFB, CC2D1A, CCDC110, CCDC136, CCDC142, CCDC160, CCDC171, CCDC30, CCDC69, CCDC71L, CCDC85B, CCDC86, CCDC88A, CCDC88B, CCN1, CCN2, CCND1, CCND2, CCND3, CCNQ, CCNYL1, CCPG1, CD200, CD24, CD47, CDC14A, CDC14B, CDC34, CDCP1, CDH1, CDH12, CDK11A, CDK11B, CDK14, CDK16, CDK19, CDK5R1, CDK6, CDO1, CDT1, CELF2, CEMIP2, CENATAC, CENPB, CENPO, CENPP, CEP112, CEP131, CEP15, CEP170B, CEP43, CEP72, CEPT1, CERK, CERS6, CFAP210, CFAP300, CFAP410, CFAP53, CFAP68, CFAP69, CFAP92, CFAP95, CFLAR, CGNL1, CHCHD1, CHCHD10, CHCHD5, CHD6, CHERP, CHKA, CHL1, CHM, CHMP4C, CHN1, CHPF, CHRDL1, CHRNA5, CHST10, CHST12, CHST3, CHST7, CHST8, CIB2, CIDEB, CISD1, CISD3, CITED2, CIZ1, CKMT1A, CKMT1B, CLASP2, CLCN4, CLCN6, CLDN10, CLDN19, CLDN7, CLEC11A, CLIC5, CLIP4, CLN6, CLSTN1, CLSTN3, CLTB, CLU, CLUH, CLYBL, CMC1, CMC4, CMTM4, CMTM7, CMTM8, CNIH4, CNKSR3, CNNM3, CNOT3, CNOT6L, CNTN4, COA4, COA6, COBL, COL16A1, COL1A1, COL1A2, COL26A1, COL9A3, COLQ, COMTD1, COPE, COPRS, COQ10A, COQ2, COQ3, COQ8A, CORO1A, CORO7, COTL1, COX6C, COX7C, COXFA4, CPSF1, CPT1A, CRABP1, CRABP2, CRACD, CRAMP1, CRAT, CRB3, CREB5, CRIM1, CRIP2, CRIP3, CRISPLD1, CRMP1, CROCC, CROT, CRY2, CRYBB1, CRYBG3, CRYM, CRYZ, CSGALNACT1, CSNK1G2, CTBS, CTDSPL, CTIF, CTNNBIP1, CTNND2, CTPS1, CTSA, CTTNBP2, CTU2, CTXN1, CUEDC1, CXCL3, CXCL5, CYB5A, CYBA, CYCS, CYFIP2, CYLD, CYP1A1, CYP27A1, CYP2U1, CYP51A1, CYRIA, DAB1, DACT1, DACT2, DAP, DAZAP1, DAZAP2, DCAF4, DCLRE1B, DDAH1, DDX11, DDX19B, DDX21, DDX25, DDX28, DDX31, DDX3Y, DDX49, DEAF1, DEF6, DEF8, DENND11, DESI1, DEXI, DGKB, DGKD, DGKH, DHDH, DHFR, DHRS2, DHX34, DIAPH2, DIPK1A, DKK1, DMAC1, DMAC2L, DMRTA1, DNAAF19, DNAH11, DNAH5, DNAJB2, DNAJB5, DNAJC1, DNAJC18, DNAJC5, DNAJC6, DNM1, DNMBP, DOCK1, DOCK6, DOK1, DOK4, DOT1L, DPF3, DPH2, DPH6, DPP4, DPP7, DPY19L1, DPY19L2, DPYSL2, DRAM1, DRAM2, DRAP1, DRC4, DSEL, DTX2, DTX3L, DUS1L, DUS3L, DUS4L, DUSP1, DUSP10, DUSP16, DUSP2, DYNC2H1, DYNLL2, DYRK1B, E2F4, EAF2, EBF4, EBPL, ECHDC2, ECHDC3, ECI1, ECRG4, EDA, EDIL3, EEF2KMT, EEIG1, EEPD1, EFEMP1, EFHD2, EFNB1, EGFLAM, EGLN3, EHD3, EID2, EIF2D, EIF3B, EIF4A2, EIF5A2, ELK3, ELL2, ELMO1, ELOVL1, ELOVL2, ELP4, EMB, EMID1, EML2, ENC1, ENDOG, ENHO, ENPP1, ENPP2, ENPP4, ENPP5, EPB41L3, EPCIP, EPG5, EPHA7, EPN1, EPS8, EPSTI1, ERAP1, ERBB2, ERCC5, ERGIC1, ERO1A, ERRFI1, ESRRA, ESRRG, ESYT1, ESYT2, ETV1, ETV5, EVA1A, EXOC6B, EXOSC5, F2RL1, FAAH2, FAAP20, FABP1, FABP3, FABP5, FADS2, FAF1, FAM110C, FAM162A, FAM167A, FAM171A1, FAM174B, FAM174C, FAM20A, FAM216A, FAM220A, FAM50A, FAM89A, FAM89B, FASN, FASTK, FASTKD5, FAT1, FAT3, FBLN7, FBXL2, FBXL4, FBXO2, FBXO34, FBXO41, FBXW11, FCHO1, FEM1A, FERMT1, FES, FGD4, FGF11, FGFR1, FGGY, FHDC1, FHIP1B, FHL1, FIGN, FIGNL1, FJX1, FKBP8, FKRP, FLVCR1, FMN2, FNDC4, FOXA2, FOXN2, FOXN3, FOXO1, FOXO3, FOXP4, FRAT2, FREM2, FRMD5, FRMD6, FRMD8, FRY, FRZB, FSD1, FST, FSTL4, FTSJ1, FUT8, FZD3, FZD5, G6PC3, G6PD, GABARAPL1, GABBR2, GABRB2, GABRB3, GAD1, GAL, GAL3ST3, GALNT10, GALNT11, GALNT13, GALNT18, GALNT2, GALNT3, GALNT6, GAP43, GARRE1, GAS2L3, GATA6, GATM, GBE1, GBGT1, GCLM, GCNT2, GDPD1, GEMIN7, GET3, GFRA1, GFUS, GGACT, GGH, GID4, GIPC1, GIT1, GJA4, GLDC, GLIS3, GLRX5, GLS, GLS2, GLUD1, GLYATL1, GM2A, GMDS, GMPR, GNA12, GNAI2, GNAL, GNB5, GNE, GNG11, GNG12, GNL3L, GNPDA2, GOLGA8B, GOLM1, GPAT4, GPATCH11, GPATCH4, GPC1, GPM6A, GPN2, GPR137C, GPR160, GPR176, GPR180, GPR39, GPRIN2, GPX2, GRAMD1C, GRAMD2B, GRB10, GREB1L, GREM2, GRHL1, GRHL2, GRINA, GRK5, GRK6, GSPT1, GSTO2, GTF2H3, GUCA1A, GULP1, GYS1, H1-10, H1-4, H3-5, H4C11, HACD1, HAGHL, HAPLN3, HEATR3, HEBP1, HECTD3, HEG1, HELZ2, HENMT1, HERC5, HERPUD1, HES6, HESX1, HEXB, HGSNAT, HIVEP3, HK2, HLCS, HMGB3, HMGCS1, HMGN2, HMGN5, HMOX1, HNMT, HNRNPA1L2, HNRNPAB, HOOK1, HOXB2, HPCAL1, HPS1, HPSE, HRAS, HRC, HROB, HS3ST1, HS3ST5, HS6ST1, HS6ST2, HSD17B14, HSPA4L, HSPBP1, HSPE1, HYLS1, HYOU1, IDI1, IER2, IFI30, IFIT5, IFT88, IGF1R, IGF2, IGFBP3, IGFBP4, IGFBPL1, IGFLR1, IGHMBP2, IGSF21, IGSF9, IHH, IKZF4, IL10RB, IL17RB, IL27RA, IMPA1, ING2, INO80E, INPP4B, INPP5E, INPP5K, INSIG1, INSR, INTS1, INTS2, INTS5, INTS6L, IPO11, IPO4, IRAK1, IRAK1BP1, IRGQ, IRS1, ISG15, ISL1, ISOC2, ISX, ITGA2, ITGA5, ITGA6, ITM2A, ITPK1, ITPR2, ITPR3, ITPRIP, JAKMIP2, JAM2, JAZF1, JHY, JPH1, KANK1, KANSL1L, KATNAL1, KCNJ3, KCNN2, KCNS3, KCTD1, KCTD10, KCTD15, KCTD16, KCTD5, KDM1B, KDM2A, KDM6A, KDM7A, KHDRBS3, KHSRP, KIAA0040, KIAA0586, KIAA1958, KIAA2013, KIF13B, KIF1A, KIF1C, KIF5A, KIF7, KIFBP, KIFC3, KITLG, KLB, KLF10, KLF13, KLF3, KLF6, KLF7, KLF9, KLHL13, KLHL14, KLHL2, KLHL24, KLHL25, KLK10, KMT2D, KREMEN2, KRT7, L3MBTL2, LAD1, LAMP1, LAMTOR4, LANCL2, LARGE1, LARGE2, LARP1, LARS2, LCLAT1, LCTL, LDB2, LDHA, LDLR, LDLRAD3, LEMD2, LEPR, LETM1, LGALS3BP, LIAS, LIMA1, LIMCH1, LIN52, LIN7A, LIPA, LIX1L, LMCD1, LMF2, LNP1, LNX1, LOC389831, LOXL1, LOXL3, LPAR6, LPCAT1, LPGAT1, LPIN3, LRAT, LRCH1, LRIG1, LRIG3, LRP10, LRP12, LRP5, LRP8, LRRC14, LRRC20, LRRC28, LRRC34, LRRC37A2, LRRC45, LRRC47, LRRC75B, LRRC8D, LRRN1, LRRN2, LRRN3, LSM14B, LSM3, LSM6, LSM7, LSR, LSS, LTBP3, LTBR, LYN, LYPD1, LYRM7, LYRM9, MACC1, MACF1, MAF, MAFF, MAGEL2, MAGI1, MAGI2, MAGIX, MAL2, MALL, MALT1, MAMDC2, MAML1, MAN2A1, MANBA, MAP1B, MAP1S, MAP2K2, MAP3K1, MAP3K15, MAP3K19, MAP3K4, MAP4K1, MAP4K3, MAP7D1, MAPK1, MAPK10, MAPK13, MAPK3, MAPK8IP2, MAPKAPK2, MAPRE2, MARCHF3, MARK1, MARK2, MARK4, MARVELD3, MATCAP1, MAZ, MBD3, MBD5, MBD6, MBOAT7, MCAM, MCRIP2, MCUB, MCUR1, MDFI, MDN1, MDP1, MECOM, MED14, MED22, MEGF10, MEIOC, MESP1, MEST, METTL1, MEX3A, MEX3C, MEX3D, MFGE8, MGAT4B, MGRN1, MGST2, MICALL1, MICU3, MID1, MID1IP1, MIMS2, MINDY3, MINK1, MIX23, MKKS, MLF1, MLLT1, MLPH, MLYCD, MME, MMP14, MMP15, MMP16, MOB3B, MOCS1, MOCS3, MOK, MOSPD2, MPDU1, MPND, MPP1, MPP7, MREG, MRGPRF, MRPL12, MRPL17, MRPL23, MRPL34, MRPL41, MRPS17, MRPS24, MRPS6, MRS2, MSL2, MT1E, MT1X, MT2A, MTCL1, MTFR1, MTHFD1L, MTHFS, MTLN, MTMR12, MTMR14, MTMR4, MTMR6, MTMR9, MTOR, MTUS1, MVB12B, MVD, MVK, MXD4, MXRA7, MYCN, MYH14, MYL5, MYLIP, MYLK, MYO10, MYO19, MYO1D, MYO5A, MYO5B, MYO5C, MYO9A, MYOZ1, MYRF, MZT2A, MZT2B, NAAA, NAB2, NADK, NADK2, NALF1, NANS, NAP1L2, NAP1L3, NAT10, NAT14, NAT9, NAV2, NBR1, NCAPD3, NCAPH2, NCLN, NDN, NDRG2, NDRG4, NDUFA13, NDUFA3, NDUFAF2, NDUFAF6, NDUFAF8, NDUFS5, NDUFS6, NECAB1, NECAB3, NECTIN1, NEDD4, NEDD4L, NEDD9, NEIL2, NELFB, NELL2, NENF, NETO2, NFATC2IP, NFATC4, NFE2L3, NFIB, NFIC, NFKBIA, NFKBIB, NFKBIZ, NHEJ1, NHS, NHSL3, NICOL1, NIN, NIPAL1, NKAIN1, NKIRAS1, NLGN4Y, NME1, NME3, NMI, NMNAT2, NMRK1, NNT, NOAZFP, NOC4L, NOL6, NOL9, NOP10, NOP16, NOPCHAP1, NOSTRIN, NOTCH1, NPAS1, NPC1, NPM3, NPY, NR0B1, NR1H2, NR2C2AP, NR2F6, NR4A2, NRP2, NSG1, NSMCE1, NT5DC2, NTN1, NUAK1, NUAK2, NUDT19, NUDT7, NUDT8, NUP188, NUP205, NUP210, NUP98, NXT2, OBSCN, OCRL, ODAD3, ODAD4, ODC1, ODF2, OGFRL1, OGT, OLFM1, OLFML3, OPLAH, OPN3, OPTN, ORAI1, ORAI3, OSBP, OSBPL10, OSBPL6, OSER1, OSGEPL1, OSTF1, OXTR, P2RY1, P3H3, PABPC3, PACSIN3, PAIP2B, PALLD, PALM3, PALMD, PANK1, PANX1, PAPOLG, PAQR3, PAQR4, PARD6A, PARD6G, PARP8, PARP9, PATZ1, PAWR, PAXIP1, PBLD, PBRM1, PBX1, PCBD2, PCBP1, PCDH1, PCDH18, PCDH7, PCDHA10, PCDHB15, PCNT, PDCD11, PDE5A, PDE6D, PDF, PDGFRA, PDIA5, PDK1, PDK2, PDK3, PDLIM3, PDP2, PDPN, PDPR, PDSS1, PDZD4, PECR, PEPD, PER1, PES1, PEX7, PFKFB2, PFKFB3, PFKP, PGA5, PGAP4, PGAP6, PGK1, PGP, PHC2, PHC3, PHF10, PHF21A, PHKA2, PHLDA1, PHLDB1, PHLPP1, PHYHD1, PI4K2A, PI4K2B, PI4KA, PIEZO1, PIEZO2, PIGM, PIGW, PIGX, PIK3AP1, PIK3CA, PIK3IP1, PIK3R2, PIM2, PIM3, PINK1, PIP4P2, PIP5K1B, PIPOX, PITPNC1, PKD1, PKIB, PLA2G12B, PLA2G15, PLAAT3, PLAC9, PLAG1, PLCB1, PLCB3, PLCG1, PLCG2, PLCH1, PLEKHA3, PLEKHA6, PLEKHG2, PLEKHH2, PLEKHM2, PLK2, PLK3, PLPP1, PLPP3, PLS1, PLSCR4, PLXDC2, PLXNB2, PMEL, PMVK, PNKP, PNMA1, PNMA3, PNMA8A, PODXL, POGLUT2, POLD4, POLE3, POLR1B, POLR2A, POLR2F, POLR2J, POLR2L, POLRMT, POMZP3, POP1, POSTN, PPAN, PPIF, PPL, PPM1H, PPM1K, PPM1L, PPP1R13L, PPP1R14A, PPP1R14B, PPP1R1B, PPP1R26, PPP1R35, PPP1R37, PPP2CB, PPP2R5D, PPP3CA, PPP4R3A, PPP4R4, PPP6R2, PRDM5, PREB, PRELID2, PRELID3B, PRICKLE1, PRICKLE2, PRKACA, PRKAG1, PRKCD, PRKCQ, PRMT2IP, PRODH, PROM1, PROSER1, PROSER2, PRPS1, PRR7, PRRG4, PRRT2, PRRT3, PRSS16, PRSS2, PRSS22, PRSS35, PRXL2C, PSD3, PSMB10, PSMC3, PSME4, PTAR1, PTCHD4, PTEN, PTGES2, PTGR2, PTK2B, PTMA, PTMS, PTOV1, PTP4A1, PTPN4, PTPN9, PTPRJ, PTPRM, PTRHD1, PURB, PUSL1, PVR, PXK, PXN, PYCARD, PYROXD2, QPCT, QSOX2, RAB11FIP4, RAB15, RAB21, RAB30, RAB31, RAB32, RAB39A, RAB40B, RAB42, RAB9A, RABGGTB, RABL2B, RABL6, RAC1, RAC2, RAD51B, RAD51C, RAI1, RAI2, RALGDS, RALGPS1, RANBP2, RAP1GAP, RAPGEF1, RARRES2, RASAL2, RASEF, RASGEF1B, RASSF10, RASSF3, RASSF5, RBCK1, RBM11, RBM43, RBMS3, RBMXL1, RCAN1, RCAN2, RCAN3, RCC2, RCOR2, REC8, REEP2, REEP4, REL, RELL2, REPS1, RETSAT, RFLNB, RFX1, RGN, RGS10, RGS14, RGS16, RGS17, RGS2, RGS5, RGS7BP, RHOD, RHOG, RHOH, RHPN2, RIC3, RIDA, RILPL1, RIMKLA, RIMKLB, RIN2, RIOX1, RIOX2, RIPOR2, RMI2, RND2, RND3, RNF13, RNF139, RNF180, RNF182, RNF187, RNF6, RNLS, ROBO2, ROR1, RP2, RPA3, RPAP1, RPH3AL, RPIA, RPL17, RPL22L1, RPL23, RPL24, RPL27, RPL28, RPL29, RPL30, RPL36A, RPL38, RPL9, RPRM, RPS10, RPS11, RPS14, RPS19, RPS20, RPS27, RPS27L, RPS28, RPS29, RPS6KA1, RPS6KA2, RPS6KA6, RPUSD1, RRAGD, RRM2B, RRP1, RRP12, RRP15, RRP36, RSPH3, RTN2, RTN4IP1, RUBCNL, RXRA, RXYLT1, RYK, S100A10, S100A4, S1PR2, SAC3D1, SACK1H, SACS, SAMD4A, SAMHD1, SAP130, SAP18, SAR1B, SAT1, SAXO2, SBF1, SCAI, SCARA3, SCD, SCFD2, SCMH1, SCN7A, SCN9A, SCPEP1, SCRIB, SDC1, SDC3, SEC24D, SEC61A1, SEC61A2, SEC61G, SEL1L3, SELENON, SEMA3A, SEMA3B, SEMA4D, SEMA5A, SEMA6A, SEMA6D, SEPSECS, SEPTIN4, SEPTIN6, SEPTIN8, SEPTIN9, SERINC2, SERINC5, SESN2, SETD7, SETMAR, SEZ6, SF3A2, SFMBT1, SFPQ, SFT2D3, SFXN2, SGCB, SGIP1, SGK1, SH2D3A, SH2D3C, SH3BP1, SH3D19, SH3GL2, SH3GL3, SH3YL1, SHANK2, SHFL, SHISA2, SHISA9, SHPK, SHROOM3, SIRT1, SIRT4, SIRT6, SIX4, SKAP1, SLAIN1, SLAIN2, SLC12A2, SLC12A4, SLC16A11, SLC16A2, SLC17A5, SLC17A9, SLC18A2, SLC18B1, SLC1A1, SLC1A3, SLC1A5, SLC20A2, SLC25A1, SLC25A10, SLC25A12, SLC25A13, SLC25A14, SLC25A19, SLC25A20, SLC25A21, SLC25A24, SLC25A25, SLC25A27, SLC25A29, SLC25A32, SLC25A33, SLC25A4, SLC25A43, SLC27A2, SLC29A1, SLC2A11, SLC2A6, SLC33A2, SLC35A2, SLC35E1, SLC35F3, SLC35F5, SLC37A1, SLC38A12, SLC38A4, SLC38A5, SLC38A7, SLC39A13, SLC3A2, SLC41A1, SLC43A1, SLC43A3, SLC46A1, SLC48A1, SLC4A2, SLC52A2, SLC66A2, SLC67A1, SLC68A1, SLC6A8, SLC7A1, SLC7A11, SLC7A5, SLC7A6, SLCO1A2, SLCO4C1, SLFN12, SLFN5, SLIRP, SLIT2, SLIT3, SLITRK2, SLITRK4, SMAD7, SMARCD2, SMIM1, SMIM13, SMIM3, SMPD2, SMPD4, SMPDL3B, SMURF1, SNAPC3, SNAPC4, SNCA, SNN, SNRPG, SNX18, SNX25, SOCS4, SOCS5, SORBS1, SORBS3, SORL1, SORT1, SOWAHC, SOX5, SP110, SP5, SPACA9, SPAG17, SPAG5, SPATA33, SPATS2L, SPECC1L, SPHK2, SPIB, SPIN4, SPINT1, SPMIP4, SPOCK1, SPPL3, SPRED2, SPRY1, SPRY2, SPRYD4, SPSB2, SPTAN1, SPTBN4, SQLE, SRD5A1, SREBF1, SRM, SRP19, SRPRB, SRPX, SRSF8, SRY, SSBP2, SSBP3, SSTR3, ST14, ST3GAL1, ST3GAL2, ST3GAL5, ST6GALNAC3, ST6GALNAC4, ST8SIA3, ST8SIA4, STAG1, STAMBPL1, STARD4, STARD7, STAT3, STC1, STC2, STEAP1, STEAP2, STIM1, STIMATE, STK10, STK11, STK17A, STMN3, STPG1, STRN4, STT3B, STUB1, STX2, STXBP6, SULF1, SUMF1, SUN2, SURF2, SURF4, SV2A, SWSAP1, SYCE1L, SYCP2L, SYMPK, SYNJ1, SYT10, SYT14, SYT17, SYT4, TAC3, TACSTD2, TAF10, TAF6L, TAFA5, TAMM41, TANGO6, TATDN2, TBC1D10A, TBC1D10B, TBC1D12, TBC1D17, TBC1D19, TBC1D25, TBC1D4, TBC1D7, TBCC, TBCD, TBCEL, TBL1Y, TBL2, TCEAL7, TCF7L2, TCN2, TCP11L2, TDRKH, TDRP, TEAD4, TEC, TECR, TELO2, TENM3, TENT4A, TENT5B, TES, TESC, TET3, TEX15, TEX2, TEX30, TFDP1, TFDP2, TFPI, TFPI2, TFRC, TGFB2, THADA, THAP10, THAP11, THAP12, THEMIS2, THNSL1, THNSL2, TIFA, TIGD7, TIMM10, TIMM29, TIMM8A, TIMP1, TIMP2, TIMP3, TIPARP, TJP2, TJP3, TLCD1, TLCD2, TLCD3B, TLE4, TM4SF18, TMBIM1, TMC5, TMEM108, TMEM125, TMEM131L, TMEM132A, TMEM132B, TMEM139, TMEM144, TMEM160, TMEM178A, TMEM185A, TMEM185B, TMEM201, TMEM220, TMEM231, TMEM232, TMEM248, TMEM259, TMEM38A, TMEM38B, TMEM42, TMEM45A, TMEM47, TMEM54, TMEM59L, TMEM63A, TMEM63B, TMEM64, TMEM65, TMEM74, TMEM92, TMPRSS2, TMSB4Y, TMT1A, TMTC1, TMUB1, TMX1, TNFAIP2, TNFRSF10A, TNFRSF10B, TNFRSF10C, TNFRSF11B, TNFRSF12A, TNFRSF19, TNFRSF25, TNIK, TNKS2, TNNI3, TOM1L1, TOMM40, TP53BP2, TP53I13, TP53INP2, TPBG, TPCN1, TPD52, TPM1, TPPP3, TPRG1L, TPST2, TRABD2A, TRAF3IP2, TRAF4, TRAM2, TRAPPC12, TRAPPC13, TRAPPC5, TRDMT1, TRERF1, TRIB1, TRIB3, TRIM11, TRIM14, TRIM2, TRIM25, TRIM28, TRIM45, TRIM5, TRIM6, TRIM65, TRIM71, TRMT44, TRMT6, TRMT61A, TRNT1, TRPC1, TRPC4, TRPC4AP, TRPM4, TRPS1, TSC2, TSEN2, TSLIG2, TSLIG3C, TSPAN4, TSPAN5, TSPAN9, TSPO, TSR3, TSTD3P, TTC23, TTC29, TTC39A, TTC6, TTL, TTN, TUBA4A, TUBGCP3, TUBGCP5, TXNL4A, TXNRD3, TYK2, TYSND1, U2AF1L4, UBALD1, UBALD2, UBE2E2, UBE2L6, UBE2M, UBE2O, UBE2Q2, UBE3C, UBL3, UBN1, UBTD2, UCHL1, UCK2, UCP2, UGCG, UGGT1, UGT8, UHRF1, ULBP3, UNC13C, UNC13D, UNC5B, UNC5C, UNC5D, UNC79, UQCC2, UQCC3, UQCC5, UQCC6, UQCRH, UQCRHL, URB2, URI1, USP12, USP2, USP24, USP25, USP36, USP49, USP51, USP54, UST, UTP20, UTRN, UTY, VAC14, VAMP5, VASH1, VASN, VAV2, VAV3, VCAN, VCF1, VEGFA, VEPH1, VIM, VLDLR, VPS26B, VRK2, VSIG10L, VWDE, WASHC1, WDR25, WDR27, WDR35, WDR72, WDR91, WHAMM, WIPF3, WNK3, WRN, WRNIP1, WSB2, WSCD1, WWTR1, XBP1, XPO5, XPO6, YBX3, YKT6, YPEL5, YRDC, YTHDF1, ZBBX, ZBED8, ZBTB33, ZBTB38, ZC3HAV1, ZCCHC3, ZDHHC18, ZDHHC6, ZDHHC7, ZDHHC8, ZFHX2, ZFHX4, ZFP36L1, ZFP36L2, ZFP64, ZFYVE1, ZIK1, ZKSCAN3, ZMAT3, ZMAT4, ZMYND19, ZNF135, ZNF202, ZNF219, ZNF239, ZNF254, ZNF277, ZNF316, ZNF318, ZNF322, ZNF343, ZNF358, ZNF362, ZNF398, ZNF415, ZNF419, ZNF425, ZNF433, ZNF449, ZNF462, ZNF467, ZNF483, ZNF484, ZNF485, ZNF501, ZNF507, ZNF516, ZNF552, ZNF563, ZNF568, ZNF569, ZNF586, ZNF595, ZNF598, ZNF615, ZNF625, ZNF627, ZNF639, ZNF660, ZNF682, ZNF701, ZNF703, ZNF740, ZNF749, ZNF768, ZNF771, ZNF780B, ZNF790, ZNF793, ZNF814, ZNF836, ZNF883, ZNRF3, ZXDC
Column: NIHMS1640257-supplement-1640257_SuppData5.xlsx-Data-Unnamed_0
Caption: of average promoter H3K27ac occupancy consistent with the timing of expression valleys (Fig. 6b, **Supplementary Data 5**)

Genes (441): ABCB10, ABCB11, ABCB9, ABCC5, ABO, ACE, ACHE, ACSL1, ADAMTS20, ADAMTS9, ADARB1, ADCY5, ADRA2A, AGMO, AGTR2, AKAIN1, AKAP6, ANK1, ANKH, ANKRD34C, ANKRD55, ANO4, ANXA2, AOC1, AP3B1, AP3S2, ARAP1, ARHGEF7, ARID1B, ARL15, ASB3, ASCL2, ATP2A1, ATP8B2, ATXN7, AUTS2, BCAR1, BCL11A, BCL2, BCL2L11, BEND3, BLTP3A, BNIPL, BOP1, BPTF, BRAF, C17orf58, C2CD4A, C2CD4B, CACNA2D3, CALCOCO2, CAMK2G, CAMKK2, CCDC77, CCDC85A, CCN4, CCND1, CCND2, CCNQ, CDC123, CDKAL1, CDKN1B, CDKN2A, CDKN2B, CEBPB, CELF1, CENPW, CEP68, CFAP77, CHL1, CHUK, CILP2, CISD2, CLEC14A, CLMB, CLSTN2, CMIP, CNKSR2, CNTN6, COBLL1, COMMD7, COMMD9, CPA6, CPED1, CPQ, CR2, CREB3L1, CRHR2, CRY2, CSMD1, CTBP1, CTRB1, CTTNBP2, CYRIA, CYTIP, DAAM1, DCD, DDX18, DENND2C, DEPDC5, DGKB, DGKD, DHRS7B, DLG2, DMGDH, DMRTA1, DNER, DPYSL5, DSTYK, DTNB, DUSP9, EHMT2, EIF2S2, EIF4E3, ELFN1, ELP1, EML4, EP300, EPC2, ETS1, ETV1, EYA2, FADS1, FAF1, FAM13A, FAM234A, FAM241B, FARSA, FBRSL1, FBXL13, FOCAD, FOXA2, FOXN3, FTO, FYB2, G6PC2, GABRG3, GCC1, GCK, GCKR, GIP, GIPR, GLI2, GLIS3, GLP1R, GLP2R, GNAS, GNG4, GNPDA2, GP2, GPN1, GPSM1, GRB10, GRB14, GRHL3, GRK5, GRP, HACE1, HAUS6, HDAC9, HECW1, HHEX, HLA-B, HLA-C, HLA-DOB, HLA-DQA1, HLA-DQA2, HLA-DQB1, HMG20A, HMGA2, HMGB1, HNF1A, HNF1B, HNF4A, HORMAD2, HSD17B12, HTT, HUNK, IFT38, IGF1, IGF2BP2, IGF2BP3, IGFBP2, IL13RA1, IL20RA, INAFM2, INS, INS-IGF2, INSR, INTS8, IRS1, IRS2, ITGA1, ITPR2, JADE2, JAG1, JAZF1, JMJD1C, KCNJ11, KCNK16, KCNQ1, KCNQ3, KCNU1, KDM2B, KIF11, KIF2B, KIF9, KL, KLF14, KLHL42, KSR2, LAMA1, LARGE1, LCORL, LIMS2, LINGO2, LMO1, LPIN2, LPL, LPP, LRFN2, LTK, LYPLAL1, MACF1, MADD, MAEA, MAGEC3, MAP2K5, MAP2K7, MAP3K1, MAP3K11, MARCHF1, MARK3, MASP1, MBNL1, MC4R, MED30, MINDY1, MLX, MNX1, MPHOSPH9, MRPL33, MRPS30, MSRA, MTCL3, MTMR3, MTNR1B, NEUROG3, NF1, NFAT5, NFATC2, NFKBIL1, NIPSNAP2, NKX2-2, NOTCH2, NRXN3, NTRK2, NUDT6, NUS1, NXN, OASL, ONECUT1, OR4S1, OSBPL1A, OSBPL7, PABPC4L, PALD1, PAM, PATJ, PAX4, PCBD2, PCDH17, PCGF3, PCNX2, PCSK1, PCSK6, PDE3B, PDGFC, PDHX, PDX1, PEPD, PEX5L, PIM3, PINX1, PITPNM2, PLEKHA1, PLS1, PNPLA3, POC5, POU5F1, PPARA, PPARG, PPP1R3B, PPP4R3A, PRAG1, PRC1, PROX1, PSMD6, PTCHD3, PTEN, PTGFRN, PTH1R, PTPN9, PTPRD, PTPRS, PURG, QKI, QSER1, RAI1, RALY, RASA1, RASGRP1, RBM6, RBMS1, RELN, RFT1, RHOU, RNF6, ROBO2, ROR2, RREB1, RTN4RL1, SAMM50, SCD5, SCTR, SDHAF4, SDK1, SEC16B, SERINC5, SFI1, SFMBT2, SH2B2, SHQ1, SINHCAF, SLC12A8, SLC16A13, SLC1A2, SLC22A23, SLC22A3, SLC2A2, SLC30A8, SLC35D3, SLC5A6, SLC7A7, SLC9B1, SLC9B2, SLCO6A1, SLX4IP, SMARCAD1, SMIM43, SOCS2, SOCS6, SOX11, SPAG16, SPATA18, SPATA31H1, SPG7, SPHKAP, SPRY2, SPTB, SRBD1, SRGAP2, SRR, SSR1, ST18, ST6GAL1, STAT3, SUGP1, SULF1, SYK, SYN2, TACO1, TAF12, TBC1D4, TCERG1L, TCF12, TCF4, TCF7L2, TEX14, TFAP2B, TGFB1, TGFBR3, THADA, TLCD3B, TLE1, TLE4, TM6SF2, TMCC1, TMEM154, TMEM163, TMEM175, TMEM18, TNIK, TP53INP1, TPCN2, TREML2, TRHR, TRMT9B, TRPM1, TSC22D2, TSHZ2, TSPAN8, TTLL6, TUBA3C, UBAP2, UBE2E2, UBE2Z, UBE3C, UHRF1, UNC5C, URB2, USP3, USP44, USP46, USP48, VEGFA, VPS13C, VPS26A, WDR7, WDR72, WFS1, WSCD2, WWOX, XKR6, XYLT1, YKT6, YTHDC2, YWHAH, ZBED3, ZBTB20, ZC3H4, ZFAND3, ZFAND6, ZHX3, ZMIZ1, ZNF169, ZNF257, ZNF34, ZPLD1, ZRANB3, ZZEF1
Column: NIHMS1640257-supplement-1640257_SuppData3.xlsx-T2Dgly_GWAS_info-Unnamed_13
Caption: or 77% showed dynamic expression pattern during the β-cell differentiation (Extended Data Fig. 5a, **Supplementary Data 3**)

Genes (341): ABCB10, ABCB11, ABCB9, ABCC8, ACHE, ACP7, ACSL1, ADARB1, ADCY5, AGBL1, AGMO, AKAP6, AKTIP, ANK1, ANKH, AOC1, AOPEP, AP3B1, AP3S2, APOE, ARAP1, ARL15, ARNT, ASCL2, ATP2A1, ATP2A3, ATP8B2, ATXN7, AUTS2, BCL2, BEND3, BNIPL, BOP1, BPTF, BRAF, C17orf58, C1GALT1, CACNA2D3, CALCOCO2, CAMK1D, CAMK2B, CAMK2G, CAMKK2, CASR, CCDC68, CCNQ, CDC123, CDKAL1, CDKN1B, CELF1, CEP68, CFAP77, CHMP4B, CHUK, CLSTN2, CMIP, CNKSR2, COBLL1, CPA1, CPA6, CPEB3, CPED1, CPQ, CR2, CRACR2A, CREB3L1, CRHR2, CRY2, CSMD1, CTBP1, CTTNBP2, CYTIP, DAAM1, DCDC2C, DENND2C, DGKB, DGKG, DHRS7B, DLG2, DMGDH, DNER, DOCK4, DPYSL5, DSTYK, DTNB, DUSP9, EHD4, EHF, ELFN1, ELP1, EP300, EPC2, ERN1, ESRP1, ETS1, EXOC6, EYA2, EYS, FAF1, FAM13A, FAM234A, FARSA, FBRSL1, FBXL13, FBXW7, FGFRL1, FLI1, FOCAD, FSCN3, FTO, FYB2, GABRA4, GATAD2A, GCK, GCKR, GDAP1L1, GIN1, GIPR, GLIS3, GLP1R, GLP2R, GP2, GPSM1, GRB10, GRB14, GRK5, HAUS6, HDAC9, HECW1, HIGD1C, HMG20A, HMGA2, HNF1A, HNF4A, HORMAD2, HSF1, HTT, HUNK, IFT38, IGF2BP2, IGF2BP3, IL13RA1, IL17REL, INSR, INTS8, IRS2, ITGA1, ITGA2, JADE2, JAZF1, JMJD1C, KCNJ11, KCNK16, KCNQ3, KDM2B, KSR2, LAMA1, LIMS2, LINGO2, LOC124906010, LPIN2, LPL, LRFN2, LRMDA, LRP12, MACF1, MADD, MAEA, MAGEC3, MAP2K5, MAP2K7, MAPK8IP1, MARCHF1, MARK3, MASP1, MBNL1, MCC, MED30, MINDY1, MLX, MNX1, MPHOSPH9, MRPL33, MRPS35, MTNR1B, NDUFAF6, NEUROG3, NFAT5, NFATC2, NOTCH2, NRXN3, NTRK2, NUDT6, OASL, OSBPL1A, OSBPL7, OTULINL, PALD1, PAM, PATJ, PAX4, PCGF3, PCNX2, PCSK6, PDE3B, PDGFC, PDHX, PEPD, PEX5L, PIM3, PITPNC1, PITPNM2, PLEKHA1, PNPLA3, POC5, PPARA, PPARG, PPP2R2C, PPP4R3A, PRKRIP1, PROX1, PSMC2, PSMD6, PTCHD3, PTGFRN, PTH1R, PTPRS, PURG, QSER1, RAB1A, RAI1, RALY, RAMP2, RASA1, RASGRP1, RBL2, RBM6, RBMS1, RCCD1, RELN, RGS7, RNF6, ROBO2, ROR2, RREB1, RTN4RL1, SAMM50, SBNO1, SCD5, SCTR, SCYL1, SDHAF4, SENP2, SERINC5, SFI1, SGCD, SGCG, SH2B2, SHQ1, SINHCAF, SLC12A8, SLC16A11, SLC16A13, SLC1A2, SLC22A23, SLC22A3, SLC30A8, SLC5A6, SLC7A7, SLC9B2, SLCO4C1, SLX4IP, SND1, SNX29, SPAG16, SPATA31H1, SPHKAP, SPPL3, SPRED2, SPTB, SRBD1, SRGAP2, SRR, ST18, ST6GAL1, SUGP1, SULF1, SYK, SYMPK, SYN2, TAF12, TBC1D4, TCERG1L, TCF12, TCF4, TCF7L2, TCP11L1, TFAP2B, TGFB1, TGFBR3, TH, THADA, TLCD3B, TLE1, TMCC1, TMEM175, TPCN2, TRHR, TRMT9B, TSPAN3, TSPAN8, TTLL6, UBAP2, UBE2E2, UBE2Z, UBE3C, UHRF1, UNC5C, URB2, USP3, USP44, USP48, VPS26A, WDR7, WFS1, WSB2, WSCD2, XKR6, XYLT1, YKT6, YTHDC2, ZBTB20, ZC3H4, ZFAND3, ZHX3, ZMIZ1, ZNF257, ZNF34, ZNF771, ZRANB3, ZZEF1
Column: NIHMS1640257-supplement-1640257_SuppData3.xlsx-T2Dgly_GWAS_info-Unnamed_17
Caption: or 77% showed dynamic expression pattern during the β-cell differentiation (Extended Data Fig. 5a, **Supplementary Data 3**)

Genes (331): ABCB10, ABCC8, ADAMTS9, ADCY5, ADRA2A, AGTR1, AKAP12, ANK1, ANKH, ANO4, ANXA2, APOC1, APOE, ARF5, ARHGEF7, ARL4A, ASCC2, ASCL2, ATP5MC1, BCAR1, BCL11A, BCL2L11, BCL9, BEND3, BLTP3A, BOP1, C17orf58, C2CD4A, CACNA2D3, CALCOCO2, CAMK1D, CAMKK2, CAPN13, CASR, CCDC77, CCND1, CCND2, CCNQ, CDC123, CDH18, CDH2, CDKAL1, CDKN1B, CDKN2B, CELF1, CENPW, CETN3, CFAP77, CHD1L, CHL1, CLSTN2, CMIP, CNKSR2, COBLL1, CPQ, CRHR2, CRY2, CTBP1, CTTNBP2, CYRIA, DAAM1, DDX18, DENND2C, DGKB, DGKD, DHRS7B, DLG2, DMRTA1, DNER, DPY19L2, DPYSL5, DSTYK, DTNB, DUSP9, EIF2S2, EIF4E3, ELFN1, EMB, EPC2, ETV1, F3, FAAH2, FADS1, FAF1, FAM13A, FAM234A, FAM241B, FANCL, FGFR2, FGFR4, FOCAD, FOXA2, FOXN3, FYB2, G6PC2, GALNT14, GCK, GIP, GIPR, GLIS3, GLP1R, GNAS, GNG4, GNPDA2, GPN1, GPSM1, GRB10, GRB14, GRK5, GRSF1, GTF2F2, HAUS6, HHEX, HMGA2, HMGB1, HNF1A, HNF1B, HNF4A, HSD17B12, HTT, HUNK, IDE, IFNAR2, IFT38, IGF1, IGF2, IGF2BP3, IGFBP2, IL13RA1, IL20RA, INS, INSR, INTS8, IRS1, IRS2, ITGA1, ITGA2, ITGB6, ITPR2, JAG1, JAZF1, JMJD1C, KATNAL1, KCNJ11, KCNK16, KIF11, KIF9, KLF5, KLHL42, LAMA1, LCORL, LINGO2, LMO1, LPIN2, LPP, LRIG1, LRMDA, LRRC7, MADD, MAEA, MAP2K5, MAP2K7, MAP3K1, MARCKS, MBNL1, MED30, MINDY1, MLX, MNX1, MOB1B, MPHOSPH9, MRPL33, MRPS30, MRPS35, MSRA, MTCL3, MTHFD1L, NEUROG3, NF1, NFAT5, NFATC2, NIPSNAP2, NKX2-2, NOTCH2, NRXN3, NTRK2, NUDT6, NXN, ONECUT1, OSBPL1A, PALD1, PALM2AKAP2, PAM, PARP11, PARP8, PAX4, PCBD2, PCDH17, PCGF3, PCSK1, PCSK1N, PDE3B, PDGFC, PDX1, PEPD, PEX5L, PIM3, PINX1, PLEKHA1, PLS1, PNPLA3, PPARA, PPARG, PPP1R3B, PRAG1, PRC1, PRKD1, PROX1, PSMD6, PTEN, PTPDC1, PTPN9, PTPRS, QKI, QSER1, RAI1, RALY, RASA1, RASGRP1, RBFOX1, RBM43, RBM6, RBMS1, RELN, RFT1, RHOU, RND3, RNF6, ROBO2, ROR2, SACS, SAMM50, SCD5, SCTR, SDK1, SERINC5, SERP2, SFMBT2, SHQ1, SINHCAF, SLC16A11, SLC22A3, SLC30A8, SLC35D3, SLC44A3, SLC5A6, SLC7A7, SLC9B2, SLX4IP, SMARCAD1, SNF8, SOCS2, SOCS6, SOX11, SPAG16, SPC25, SPRY2, SPTB, SRBD1, SRGAP2, SRR, ST18, ST6GAL1, STAT3, SULF1, SYK, TAF12, TBC1D4, TCERG1L, TCF12, TCF4, TCF7L2, TGFBR3, TH, THADA, TICRR, TIMM17B, TLCD3B, TLE1, TLE4, TMCC1, TMEM163, TMEM175, TNIK, TNKS, TOMM40, TP53INP1, TPCN2, TPT1, TRMT9B, TSHZ2, TTLL6, UBE2E2, UBE2Z, UBE3C, UHRF1, UNC5C, URB2, USP3, USP44, USP46, USP48, VEGFA, VPS13C, VPS26A, WDR11, WDR72, WFS1, WSCD2, WWOX, XRCC4, YKT6, YTHDC2, YWHAH, ZBTB20, ZC3H4, ZFAND3, ZHX3, ZMIZ1, ZNF503, ZRANB3
Column: NIHMS1640257-supplement-1640257_SuppData3.xlsx-T2Dgly_GWASLead_dynamis-Note_We_termed_the_reported_genes_from_GWASCatlog_as_Lead_Gene_here_and_in_the_manuscript
Caption: or 77% showed dynamic expression pattern during the β-cell differentiation (Extended Data Fig. 5a, **Supplementary Data 3**)

Genes (202): ABCB10, ABCC5, ABO, ACE, ACSL1, ADAMTS9, ADCY5, AKAP6, ANK1, ANKH, ANKRD55, AOC1, AP3S2, ARL15, ATP1B2, ATP2A1, BCAR1, BCL11A, BEND3, BOP1, BPTF, CACNA2D3, CCND1, CCND2, CDKAL1, CDKN1B, CEBPB, CELF1, CENPW, CEP68, CLEC14A, CMIP, CPQ, CRHR2, CRY2, CRYBA2, CTTNBP2, CYRIA, CYTIP, DGKB, DMGDH, DSTYK, DTNB, EBF1, EP300, ETS1, EYA2, FAF1, FAM13A, FARSA, FBRSL1, FBXL13, FOCAD, FTO, GCK, GCKR, GIPR, GLI2, GLIS3, GNAS, GNG4, GPSM1, GRP, HAUS6, HMGA1, HMGA2, HMGB1, HNF1A, HNF1B, HNF4A, HSD17B12, HTT, IFT38, IGF2BP2, IGF2BP3, INSR, IRS2, ITGA1, ITPR2, JAZF1, KCNJ11, KCNQ1, KIF9, KL, KLF14, KSR2, LAMA1, LCORL, LINGO2, LPL, LPP, LTK, MACF1, MAEA, MAP2K5, MAP2K7, MAP3K11, MARK3, MBNL1, MC4R, METTL15, MINDY1, MLX, MNX1, MPHOSPH9, MRPS30, MSRA, MTCL3, MTNR1B, NEUROG3, NF1, NFAT5, NOTCH2, NRXN3, ONECUT1, PAM, PATJ, PCDH17, PCGF3, PDE3B, PDGFC, PDHX, PEPD, PIK3R1, PIM3, PLEKHA1, PNPLA3, POC5, PPARG, PRC1, PROX1, PSMD6, PTEN, PTGFRN, PTPN9, PTPRS, PURG, QKI, QSER1, RAI1, RALY, RASA1, RASGRP1, RBM6, RBMS1, RELN, RFT1, RNF6, ROBO2, RREB1, SCD5, SEC16B, SHQ1, SLC12A8, SLC22A3, SLC2A2, SLC30A8, SLC35D3, SLC7A7, SLC9B1, SLCO6A1, SMARCAD1, SPG7, SPRY2, SRGAP2, ST6GAL1, TCEA2, TCF12, TCF4, TCF7L2, THADA, TLCD3B, TLE1, TM6SF2, TMCC1, TMEM154, TMEM18, TP53INP1, TRHR, TSC22D2, TSHZ2, TTLL6, UBAP2, UBE2E2, UHRF1, USP3, USP44, USP46, VEGFA, WDR11, WDR7, WDR72, WFS1, WSCD2, XKR6, YWHAH, ZBED3, ZBTB46, ZC3H4, ZMIZ1, ZNF169, ZNF664
Column: NIHMS1640257-supplement-1640257_SuppData3.xlsx-T2Dgly_GWASFineMap_dynamis-Unnamed_2
Caption: or 77% showed dynamic expression pattern during the β-cell differentiation (Extended Data Fig. 5a, **Supplementary Data 3**)

Paper: PMC7744443 (part 1 of 4)
